Gene lists read by software from the paper's tables and supplementary files (Rummagene). Names were converted to human gene symbols, whatever the organism studied; row order is not kept.

Genes (2158): A1BG AAK1 AARSD1 ABCB4 ABCB7 ABHD17A ABHD2 ABHD5 ABI3 ABRACL ACADVL ACBD3 ACBD6 ACOT9 ACOX1 ACSL1 ACSL4 ACTB ACTG1 ACTN1 ACTN4 ACTR2 ACTR3 ADA ADA2 ADAM10 ADAM17 ADAM19 ADAM28 ADAM8 ADAP1 ADAR ADARB1 ADCY7 ADD1 ADGRE2 ADGRE5 ADISSP ADK ADM ADPGK ADRB2 AFF3 AGO1 AGO4 AGPAT3 AGPAT5 AGTPBP1 AGTRAP AHNAK AHR AHSA1 AIDA AIF1 AKAP13 AKIRIN2 ALDH2 ALDH3B1 ALDOA ALG13 ALPK1 AMFR AMPD2 ANAPC16 ANKAR ANKRD13D ANKRD28 ANKRD37 ANKRD49 ANP32A ANPEP ANTXR2 ANXA1 ANXA11 ANXA2 ANXA5 ANXA7 AOAH AP1S2 AP2A1 AP2S1 AP3M2 AP5B1 APAF1 APBB1IP APMAP APOBEC3A APOBR APOL2 APOL6 APPL1 AQP3 AQP9 ARAP1 AREG ARFGAP3 ARFGEF1 ARGLU1 ARHGAP17 ARHGAP24 ARHGAP26 ARHGAP27 ARHGAP9 ARHGDIA ARHGDIB ARHGEF11 ARHGEF18 ARHGEF40 ARID1A ARID1B ARID3A ARID5A ARID5B ARK2N ARL4A ARL4C ARL4D ARL6IP5 ARL8B ARPC1B ARPC2 ARPC4 ARPC5 ARRB1 ARRB2 ARRDC2 ARRDC3 ASAH1 ASAP1 ASGR1 ASXL1 ATF3 ATF7IP ATF7IP2 ATG16L2 ATG2A ATG3 ATG4C ATL2 ATOSB ATOX1 ATP10D ATP13A3 ATP1A1 ATP2A3 ATP2B4 ATP5F1B ATP5F1E ATP5MG ATP5MJ ATP5MK ATP5PB ATP5PD ATP6AP1 ATP6AP2 ATP6V0A1 ATP6V0B ATP6V0D1 ATP6V0E1 ATP6V1B2 ATP6V1D ATP6V1G1 ATRX ATXN1 ATXN7 AZI2 AZIN1 B2M B4GALT5 BACH2 BANK1 BASP1 BAZ1A BAZ2B BBC3 BBX BCAP31 BCAS2 BCAS4 BCL11A BCL11B BCL2 BCL2A1 BCL3 BCL6 BCL7A BEND5 BEST1 BEX4 BHLHE40 BICD2 BID BIN1 BIN2 BIRC3 BLCAP BLK BLNK BLOC1S2 BLVRA BLVRB BMAL1 BNIP2 BORCS5 BRD4 BRI3 BSG BST1 BST2 BTF3 BTG1 BTK BTLA BTN2A2 BTN3A1 BTN3A2 C11orf21 C11orf24 C12orf42 C12orf57 C12orf75 C16orf54 C19orf38 C1QBP C1orf21 C21orf91 C3AR1 C5AR1 C6orf62 C9orf72 C9orf78 CAB39 CACYBP CALHM6 CALM1 CALM2 CALM3 CALML4 CAMK1 CAMK1D CAMK2D CAMK4 CAMKK2 CANX CAP1 CAPN2 CAPNS1 CAPZA1 CAPZA2 CAPZB CARD16 CARD19 CARD8 CARMIL1 CASP1 CASP10 CASP8 CAST CBX6 CCDC117 CCDC191 CCDC32 CCDC50 CCDC59 CCDC69 CCDC85B CCDC88A CCL20 CCL3 CCL3L1 CCL4 CCL4L2 CCL5 CCNB1IP1 CCND2 CCNDBP1 CCNG2 CCNY CCPG1 CCR1 CCR6 CCR7 CCRL2 CCSER2 CCT2 CCT3 CCT4 CCT7 CD14 CD163 CD180 CD19 CD2 CD200 CD22 CD226 CD24 CD247 CD27 CD28 CD300A CD300E CD300LF CD302 CD320 CD33 CD36 CD37 CD38 CD3D CD3E CD3G CD4 CD40 CD44 CD46 CD52 CD55 CD58 CD6 CD63 CD68 CD69 CD7 CD72 CD74 CD79A CD79B CD81 CD83 CD86 CD8A CD8B CD93 CD96 CD99 CDA CDC14A CDC40 CDC42 CDC42EP2 CDC42EP3 CDCA7L CDK13 CDK14 CDKN1C CDV3 CEBPA CEBPB CEBPD CEBPZ CELF2 CEMIP2 CENPC CENPM CEPT1 CERS4 CFD CFL1 CFL2 CFLAR CFP CHCHD10 CHD2 CHD9 CHI3L2 CHLSN CHML CHMP1B CHMP2A CHMP4B CHMP5 CHORDC1 CHP1 CHPT1 CHST15 CIAO2A CIITA CIRBP CKAP4 CKLF CKS2 CLASRP CLEC12A CLEC2D CLEC4A CLEC4E CLEC7A CLIC1 CLIP1 CLIP4 CLK1 CLK4 CLMB CLNS1A CLTB CLTC CMC1 CMIP CMPK2 CMTM3 CNFN CNIH4 CNPY3 CNR2 COBLL1 COL19A1 COL9A3 COMMD6 COMT COP1 COPE COPS9 CORO1B CORO1C CORO7 COTL1 COX5B COX6B1 COX7C COX8A COXFA4L3 CPD CPEB2 CPEB4 CPNE5 CPPED1 CPQ CPVL CRBN CREB5 CREBBP CREG1 CRIP1 CRK CRTAP CSAD CSDE1 CSF1R CSF2RA CSF2RB CSF3R CSGALNACT2 CSNK1A1 CSNK1G3 CSRNP1 CST3 CST7 CSTA CSTB CTBP2 CTBS CTNNA1 CTSA CTSB CTSC CTSD CTSL CTSS CTSW CUX1 CWF19L2 CX3CR1 CXCL16 CXCL2 CXCL3 CXCL8 CXCR2 CXCR4 CXCR5 CXXC5 CYB561A3 CYB5A CYB5D1 CYCS CYFIP1 CYLD CYP1B1 CYRIA CYRIB CYSTM1 CYTH1 CYTH4 CYTIP DAPK1 DBI DCK DCLRE1C DDIT3 DDIT4 DDT DDX24 DDX27 DDX39A DDX46 DDX5 DDX60 DDX60L DEDD2 DEK DEMA1 DENND10 DENND3 DENND4A DENND5A DENR DGKD DGKZ DGLUCY DHRS4L2 DHRS7 DIAPH1 DIP2A DISC1 DLGAP4 DMXL1 DMXL2 DNAAF1 DNAJA1 DNAJB1 DNAJB2 DNAJB4 DNAJB9 DNAJC10 DNAJC15 DNAJC3 DNAJC5 DOCK11 DOCK2 DOCK5 DOK2 DOK3 DOP1B DPYD DPYSL2 DRAM1 DRAM2 DRAP1 DSE DSTN DTX3L DUSP2 DUSP5 DUSP6 DYNC1H1 DYNLT1 DYRK1A DYSF E2F3 E2F5 EAF1 EAF2 EBAG9 EBF1 ECE1 EEF1A1 EEF1B2 EEF1D EEF1G EFCAB13 EFHD2 EGLN1 EGR1 EGR3 EHBP1L1 EHD1 EHD4 EIF1 EIF1B EIF2AK2 EIF2AK3 EIF3A EIF3D EIF3F EIF4A1 EIF4A2 EIF4A3 EIF4E EIF4E3 EIF4EBP2 ELF1 ELL ELOB ELOVL5 EMILIN2 EMP3 ENO1 EOLA1 EOLA2 EP300 EPB41L2 EPB41L3 EPC1 EPN1 ERBIN EREG ERN1 ERO1A ERP29 ESRRA ESYT2 ETF1 ETHE1 ETS2 ETV3 ETV6 EVI2A EXOSC8 EZR FAABTP FADS3 FAM110A FAM117B FAM120A FAM177A1 FAM177B FAM3C FAM50A FAM53B FAM76B FAM89B FAM8A1 FAR1 FAS FAU FBXL5 FBXW5 FCER1G FCER2 FCGR1A FCGR2A FCGR2B FCGR3A FCGR3B FCGRT FCHO2 FCHSD2 FCMR FCN1 FCRL1 FCRL2 FCRL3 FCRL5 FCRLA FDFT1 FERMT3 FES FFAR2 FGD2 FGD3 FGD4 FGFBP2 FGL2 FGR FHL3 FKBP11 FKBP15 FKBP1A FKBP4 FKBP5 FKBP8 FLII FLNA FLOT1 FLOT2 FLT3LG FMNL1 FNBP1 FNBP4 FNDC3B FNIP2 FOLR3 FOS FOSB FOSL2 FOXO1 FOXO3 FOXP1 FPR1 FPR2 FRAT2 FRMD4B FRY FTH1 FTL FYB1 FYN G0S2 G6PD GAA GAB2 GABARAP GABARAPL1 GAK GALC GALNT2 GANAB GAPDH GAPT GAS7 GASK1B GATA3 GBP1 GBP2 GBP3 GBP4 GBP5 GCA GCH1 GCNT1 GCSAM GGA2 GIMAP1 GIMAP2 GIMAP4 GIMAP5 GIMAP6 GIMAP7 GIMAP8 GK GLIPR1 GLIPR2 GLO1 GLRX GLT1D1 GLUL GMFG GNAI2 GNAI3 GNAQ GNB1 GNB2 GNB5 GNG10 GNG2 GNG5 GNG7 GNL3 GNLY GNS GOLGA7 GOLM2 GPATCH11 GPATCH4 GPBAR1 GPBP1 GPCPD1 GPR132 GPR155 GPR160 GPR18 GPR65 GPR84 GPRIN3 GRAMD1A GRINA GRK2 GRN GSAP GSK3B GSN GSPT1 GSTK1 GSTO1 GSTP1 GUCD1 GUK1 GYG1 GZMA GZMB GZMH GZMM H2AJ H2AZ1 H2AZ2 H4C3 HACD4 HAPSTR1 HAVCR2 HCAR2 HCAR3 HCK HCST HDAC4 HDAC9 HDGF HEATR5B HECA HELB HELQ HELZ HELZ2 HERC5 HERPUD1 HES1 HES4 HEXB HEXIM1 HGS HHEX HIBCH HIGD2A HINT1 HIP1R HIPK1 HIPK2 HIPK3 HIVEP1 HK1 HK3 HLA-A HLA-B HLA-C HLA-DMA HLA-DMB HLA-DOA HLA-DOB HLA-DPA1 HLA-DPB1 HLA-DQA1 HLA-DQA2 HLA-DQB1 HLA-DRA HLA-DRB1 HLA-DRB5 HLA-E HM13 HMGA1 HMGB1 HMGN1 HMOX1 HMOX2 HNMT HNRNPA0 HNRNPA1 HNRNPDL HNRNPH1 HOPX HRH2 HSBP1 HSD17B11 HSP90AA1 HSP90AB1 HSPA1B HSPA4 HSPB1 HSPD1 HSPE1 HSPH1 HVCN1 ICAM1 ICOS ICOSLG ID2 ID3 IDH2 IDI1 IDS IER3 IFI27L2 IFI30 IFI35 IFI44 IFI44L IFI6 IFIH1 IFIT1 IFIT2 IFIT3 IFIT5 IFITM1 IFITM2 IFITM3 IFNAR2 IFNGR1 IFT57 IGF2R IGFBP7 IGSF6 IKZF3 IL10RA IL10RB IL16 IL17RA IL18 IL1A IL1B IL1RN IL32 IL4R IL6R IL6ST IL7R IMPDH1 IMPDH2 INPP4A INPP4B IPCEF1 IPMK IQCB1 IQGAP1 IQGAP2 IRAK3 IRF1 IRF2BP2 IRF4 IRF7 IRF8 ISG15 ISG20 IST1 ITGA5 ITGAE ITGAL ITGAM ITGAX ITGB1 ITGB2 ITK ITM2A ITM2B ITPK1 ITPR1 ITPRID2 ITPRIP ITPRIPL2 IVNS1ABP JAK2 JAK3 JAML JCHAIN JMJD1C JOSD1 JPT1 JUN JUNB JUND KBTBD8 KCNAB2 KCNE3 KCNG1 KCNJ2 KCTD12 KDM1B KDM2A KDM4B KDM4C KHDRBS2 KIAA0040 KIAA0232 KIAA0319L KIAA0513 KIAA0930 KIDINS220 KIF13A KIF1B KIF20B KLF10 KLF3 KLF4 KLF6 KLHL5 KLRB1 KLRD1 KLRG1 KLRK1 KMO KMT2C KPNB1 KRAS KRIT1 KRT10 L3MBTL3 LAMP1 LAMP2 LAMTOR4 LAP3 LAPTM5 LARGE1 LASP1 LAT LAT2 LBH LCK LCP1 LCP2 LDHA LDHB LDLR LEF1 LEPROT LEPROTL1 LGALS1 LGALS2 LGALS3 LGALS8 LGALS9 LHPP LIG4 LILRA1 LILRA2 LILRA5 LILRA6 LILRB1 LILRB2 LILRB3 LILRB4 LIMD2 LIME1 LIMK2 LIMS1 LITAF LMBRD1 LMNA LMNB1 LMO2 LPAR6 LPCAT1 LPCAT2 LPIN2 LRBA LRIF1 LRP1 LRRC25 LRRC8C LRRFIP1 LRRK2 LSM10 LSM7 LSP1 LST1 LTB LTBR LUC7L LY6E LY86 LY9 LY96 LYAR LYL1 LYST LYZ M6PR MACROD2 MACROH2A1 MAF MAFB MAFF MAL MAP2K3 MAP3K11 MAP3K20 MAP3K3 MAP3K5 MAP4K4 MAP7D1 MAPK14 MAPK6 MAPKAPK2 MAPKAPK3 MARCKS MARCKSL1 MARK2 MATK MBD4 MBOAT7 MBP MCL1 MCMBP MCOLN1 MCTP1 MDM2 MDM4 MED10 MED13 MED15 MEF2A MEF2C MEFV MEGF9 MEPCE METRNL METTL21A METTL8 METTL9 MFN1 MGAT1 MGAT4A MGAT5 MGME1 MGRN1 MGST1 MICAL2 MICAL3 MICOS10 MID1IP1 MIDN MIER1 MIS18BP1 MITD1 MKNK2 MLKL MMP24OS MNDA MOB3B MPC1 MPEG1 MPP1 MPRIP MRPL18 MS4A1 MS4A4A MS4A6A MS4A7 MSL1 MSN MSRB1 MSRB2 MT-ATP6 MT-ATP8 MT-CO1 MT-CO2 MT-CO3 MT-CYB MT-ND3 MT-ND4 MT-ND4L MT1X MT2A MTERF4 MTF1 MTMR3 MTMR4 MTPN MTREX MTSS1 MTX1 MVP MX1 MX2 MXD1 MYADM MYBL1 MYCBP2 MYD88 MYDGF MYH9 MYL12A MYL12B MYL6 MYO1E MYO1F MYO1G MYO5A MYO9B MYOF N4BP1 NAAA NACA NACC2 NADK NAGA NAGK NAIP NAMPT NAPA NAPRT NARF NASP NBEAL2 NBN NBPF14 NBPF19 NBR1 NCF1 NCF2 NCK2 NCOA1 NCOA4 NCOA7 NCOR2 NDFIP1 NDUFA1 NDUFB1 NDUFB2 NDUFB6 NDUFB7 NDUFS6 NEDD9 NEIL1 NEK8 NEMF NFAM1 NFE2 NFE2L2 NFIA NFIC NFIL3 NFKB1 NFKBIA NFKBID NFKBIZ NGLY1 NHERF1 NHSL2 NIBAN1 NIBAN3 NICOL1 NINJ1 NKG7 NLRC5 NLRP3 NMI NMRK1 NOC3L NOP53 NOSIP NOTCH1 NPAT NPC2 NPL NQO2 NR3C1 NR4A1 NR4A2 NRARP NRGN NSD3 NSMAF NSMCE3 NT5C NT5C2 NUAK2 NUCB1 NUCB2 NUCKS1 NUCLEOLIN NUMB NUP107 NUP160 NUP214 NUP88 NXF1 NXT1 OAS1 OAS2 OAS3 OASL OAZ2 ODC1 OFD1 OGDH OGFR OGFRL1 OLR1 OPTN ORAI2 OS9 OSBPL10 OSBPL2 OSBPL8 OSCAR OSER1 OSGEP OSM OTULINL OXNAD1 OXSR1 P2RX4 P2RX5 P2RX7 P2RY10 P2RY13 P2RY14 P4HB PA2G4 PABPC4 PACS1 PACSIN2 PAG1 PAIP2B PAK1 PAK2 PALM2AKAP2 PARP1 PARP15 PARP4 PARP8 PARP9 PARVG PAWR PAX5 PAXX PBXIP1 PCBP1 PCDH9 PCMTD1 PCNX1 PCNX4 PDCD5 PDCD6 PDE3B PDE4B PDE7A PDIA3 PDIA6 PDLIM1 PDLIM7 PDXK PECAM1 PELI2 PFDN5 PFKFB3 PFN1 PGAM1 PGD PGGHG PGK1 PHACTR1 PHACTR2 PHB2 PHC2 PHF1 PHF10 PHF14 PHF20 PHLDA1 PHLDA2 PHPT1 PICALM PIK3C2B PIK3CD PIK3R1 PIK3R5 PILRA PIM1 PIM2 PIP4K2A PIP5K1B PITPNA PITPNC1 PKIG PKM PLAAT4 PLAGL2 PLAUR PLBD1 PLCB1 PLCB2 PLCG2 PLD4 PLEC PLEK PLEKHA1 PLEKHA2 PLEKHB2 PLEKHF2 PLEKHG1 PLEKHM1 PLEKHO1 PLEKHO2 PLIN2 PLIN3 PLK3 PLP2 PLPP5 PLSCR1 PLXDC2 PLXNB2 PLXNC1 PLXND1 PMEPA1 PML PNISR PNN PNOC PNPLA6 POLD4 POLR1F POLR2L POLR2M POU2AF1 PPA1 PPCDC PPIF PPIG PPM1A PPM1F PPM1K PPP1CA PPP1R11 PPP1R14A PPP1R15B PPP1R18 PPP2R5C PPP3CC PPP4C PPP4R2 PPP4R3A PPT1 PRAM1 PRDM1 PRDM2 PRDX1 PRDX2 PRELID1 PREX1 PRF1 PRKACA PRKAG2 PRKAR1A PRKAR2A PRKCA PRKCB PRKCD PRKCE PRKCH PRKD3 PRMT1 PRMT2 PRMT2IP PRMT9 PRNP PROK2 PRP4K PSAP PSMA4 PSMA6 PSMA7 PSMB1 PSMB9 PSME2 PSTPIP1 PSTPIP2 PTAFR PTBP3 PTEN PTGER2 PTGER4 PTGS2 PTMA PTP4A2 PTPN12 PTPN4 PTPRC PTPRE PTPRJ PTPRK PTTG1IP PTX3 PURB PWP1 PWWP3A PXN PYCARD PYGL PYHIN1 QKI QPCT QRSL1 QSOX1 RAB10 RAB11FIP1 RAB18 RAB1A RAB1B RAB27A RAB30 RAB31 RAB32 RAB3D RAB5IF RAB7A RAB8A RABEP1 RABEP2 RABGAP1L RAC1 RACK1 RAD18 RAF1 RALB RALGAPA2 RALGDS RALGPS2 RANBP2 RAP1A RAP1B RAP1GAP2 RAP2B RAPGEF2 RARA RASGRP2 RASGRP3 RASGRP4 RASSF2 RASSF3 RASSF4 RASSF5 RB1 RB1CC1 RBM26 RBM38 RBM39 RBM47 RBM6 RBMS1 RBMX RBP7 RBPJ RCBTB2 RCN2 RCOR1 RCSD1 REL RELL1 RELT RERE REX1BD RFLNB RFX5 RGCC RGL4 RGS1 RGS10 RGS16 RGS18 RGS2 RHBDF2 RHOA RHOC RHOG RHOH RIC3 RIGI RILPL2 RIN2 RIN3 RIPK2 RLIM RNASE2 RNASE6 RNASEH2B RNASEK RNF125 RNF13 RNF130 RNF144B RNF149 RNF166 RNF19A RNF19B RNF213 RNF24 RNGTT RNH1 RNMT RORA RP2 RP9 RPA3 RPAIN RPGR RPL10 RPL10A RPL11 RPL12 RPL13 RPL13A RPL14 RPL15 RPL17 RPL18 RPL18A RPL19 RPL21 RPL22 RPL22L1 RPL23 RPL23A RPL24 RPL26 RPL27 RPL27A RPL28 RPL29 RPL3 RPL30 RPL31 RPL32 RPL34 RPL35 RPL35A RPL36 RPL36A RPL37 RPL37A RPL38 RPL39 RPL41 RPL5 RPL6 RPL7A RPL8 RPL9 RPLP0 RPLP1 RPLP2 RPN1 RPS10 RPS11 RPS12 RPS13 RPS15 RPS15A RPS16 RPS18 RPS19 RPS2 RPS21 RPS23 RPS24 RPS25 RPS26 RPS27 RPS27A RPS28 RPS29 RPS3 RPS3A RPS4X RPS5 RPS6 RPS6KA1 RPS6KA3 RPS6KA4 RPS7 RPS8 RPS9 RPSA RRAS RRAS2 RRBP1 RRP12 RSAD2 RSL24D1 RSRC2 RTN3 RTN4 RUBCNL RUNX3 RWDD1 RWDD3 RXRA RYBP S100A10 S100A11 S100A12 S100A4 S100A6 S100A8 S100A9 S1PR1 S1PR4 SAMD3 SAMHD1 SAMSN1 SAT1 SAV1 SBDS SBF2 SBNO2 SC5D SCARB2 SCLT1 SCN3A SCO2 SCYL2 SDCBP SDF2L1 SEC14L1 SEC22B SEC61A1 SEC61G SEC62 SECTM1 SEL1L3 SELENOF SELENOH SELENOK SELENOM SELENOS SELENOW SELPLG SEMA4D SEMA7A SEPTIN2 SEPTIN9 SERF2 SERINC1 SERINC5 SERPINA1 SERPINB1 SERPINB9 SERTAD1 SESN1 SESTD1 SET SETBP1 SF1 SGTB SH2D1A SH3BGRL3 SH3BP1 SH3BP2 SH3BP5 SH3GLB1 SH3KBP1 SHFL SHISA5 SHISAL2A SHKBP1 SHMT2 SHPRH SHTN1 SIGIRR SIGLEC1 SIPA1L3 SIRPA SIRPB1 SLA SLAMF1 SLAMF7 SLC11A1 SLC12A7 SLC15A3 SLC15A4 SLC16A3 SLC16A6 SLC20A1 SLC24A4 SLC25A37 SLC25A42 SLC25A5 SLC27A3 SLC2A1 SLC2A3 SLC2A4RG SLC2A6 SLC31A2 SLC35E1 SLC38A1 SLC39A10 SLC3A2 SLC43A2 SLC43A3 SLC50A1 SLC6A6 SLC71A2 SLC7A7 SLC8A1 SLC9A7 SLCO3A1 SLFN5 SMAP2 SMARCB1 SMARCE1 SMC6 SMCO4 SMDT1 SMIM14 SMS SNF8 SNRK SNRPB SNRPN SNX2 SNX22 SNX27 SNX29 SNX3 SNX9 SOCS3 SOD2 SON SORL1 SORT1 SP140 SP140L SP3 SPAG9 SPATA13 SPATS2L SPCS3 SPECC1 SPI1 SPIB SPINT2 SPN SPOCK2 SPON2 SPPL2B SPRY1 SPTY2D1 SQLE SQOR SRA1 SRGAP2 SRGN SRSF10 SRSF3 SRSF5 SRSF6 SRSF7 SRSF8 SSBP2 SSBP3 SSR3 ST13 ST6GAL1 ST8SIA4 STAB1 STAG3 STAP1 STAT1 STAT2 STAT3 STAT4 STAT5A STAT5B STEAP1B STEAP4 STIM2 STING1 STK10 STK17A STK38 STK40 STOM STRBP STX10 STX11 STX3 STX7 STXBP2 SULF2 SULT1A1 SUN2 SUPT6H SVIL SWAP70 SYNE1 SYNE2 SYNGR2 SYPL1 SYTL3 TAB2 TACC1 TACC3 TAF1D TAF7 TAGAP TAGLN2 TALDO1 TAMALIN TAOK1 TAOK3 TAP1 TAPT1 TARS3 TAX1BP1 TBC1D1 TBC1D10C TBC1D2B TBK1 TBXAS1 TC2N TCEA1 TCF3 TCF4 TCF7 TCF7L2 TCIRG1 TCL1A TCTN1 TDP2 TENT4B TENT5C TES TESC TET2 TFE3 TFEB TFEC TGFB1 TGFBI TGOLN2 THAP5 THEM4 THEMIS THEMIS2 THRAP3 TIA1 TIAM1 TIMP1 TIMP2 TJP2 TKT TLE1 TLE3 TLE4 TLE5 TLK1 TLN1 TLR10 TLR2 TLR4 TLR8 TM9SF2 TMA7 TMBIM6 TMED10 TMEM123 TMEM127 TMEM134 TMEM154 TMEM156 TMEM167A TMEM170B TMEM176B TMEM205 TMEM243 TMEM256 TMEM263 TMEM43 TMEM50A TMEM71 TMEM88 TMEM91 TMOD3 TMSB4X TMUB2 TMX4 TNF TNFAIP2 TNFAIP3 TNFAIP6 TNFAIP8 TNFRSF13C TNFRSF1A TNFRSF1B TNFSF10 TNFSF13 TNFSF13B TNFSF14 TNIK TNRC18 TOB1 TOM1 TOR1AIP2 TOX4 TP53INP1 TPD52 TPD52L2 TPI1 TPM3 TPST2 TRA2A TRA2B TRAF1 TRAF4 TRAF5 TRAK1 TRAK2 TRAPPC2B TRAT1 TREM1 TREML2 TRIB1 TRIM25 TRIM38 TRIM56 TRIM69 TRIM8 TRIOBP TRIP12 TRMT112 TSC22D2 TSC22D4 TSPAN13 TSPAN14 TSPAN3 TSPAN33 TSPO TSPYL2 TSTD1 TTC19 TTC3 TTC39C TTF1 TTN TTYH3 TUBB TUBB4B TUT4 TUT7 TXK TXN TXNDC17 TXNRD1 TYMP TYROBP U2SURP UACA UBALD2 UBAP1 UBB UBE2D1 UBE2D2 UBE2D3 UBE2E2 UBE2E3 UBE2J1 UBE2L6 UBE2R2 UBE2S UBN1 UBR1 UBTF UBXN1 UBXN11 UBXN2A UFM1 UHRF2 ULK1 UNC13D UPF3B UPP1 UQCR11 UQCRB UQCRQ USB1 USF2 USO1 USP10 USP11 USP12 USP18 USP25 USP3 USP32 USP36 USP4 USP6NL UTP6 UVRAG UXT VAMP3 VAMP5 VAMP8 VAPB VASP VAV3 VCAN VCL VCPKMT VDAC1 VEGFA VEGFB VIM VMP1 VNN2 VPREB3 VPS13C VPS37B VSIR WARS1 WAS WASHC4 WDFY3 WDFY4 WDR1 WDR26 WDR82 WDR83OS WHAMM WIPF1 WNK1 WSB1 WTAP WWP1 WWP2 XAF1 XBP1 XIAP XPO6 YBX3 YIPF4 YPEL5 YTHDC2 YTHDF3 YWHAB YY1 ZAP70 ZBTB10 ZBTB16 ZBTB24 ZBTB38 ZBTB43 ZBTB7A ZCCHC10 ZCCHC2 ZCCHC7 ZCWPW1 ZDBF2 ZDHHC18 ZDHHC20 ZDHHC21 ZDHHC23 ZEB2 ZFAND2A ZFAND5 ZFHX3 ZFP36 ZMIZ1 ZNF10 ZNF106 ZNF107 ZNF141 ZNF165 ZNF217 ZNF267 ZNF318 ZNF331 ZNF385A ZNF431 ZNF439 ZNF467 ZNF506 ZNF516 ZNF581 ZNF669 ZNF672 ZNF675 ZNF680 ZNF708 ZNF721 ZNF791 ZNF891 ZNF92 ZNFX1 ZNG1E ZNHIT1 ZRANB2 ZSCAN18 ZSWIM6 ZYX ZZEF1
Column: pnas.2221007120.sd02.xlsx-Naïve_B_cells-Unnamed_0
Caption: Dataset S02 (XLSX)  Click here for additional data file

Genes (1801): AAK1 ABCB4 ABHD2 ABHD5 ABI3 ABRACL ACADM ACBD3 ACOX1 ACP5 ACSL1 ACSL4 ACTB ACTG1 ACTN1 ACTN4 ADA ADA2 ADAM10 ADAM17 ADAM19 ADAM28 ADAMTS6 ADAR ADCY7 ADD3 ADGRE2 ADGRE5 ADM ADRB2 AFF1 AFF3 AGO4 AGPAT3 AGTPBP1 AGTRAP AHR AIDA AIF1 AIM2 AKAP11 AKT2 ALDH2 ALDH3B1 ALG13 ALG2 ALOX5AP ALPK1 AMFR AMPD2 ANAPC16 ANKRD13A ANKRD13D ANKRD28 ANKRD37 ANP32E ANPEP ANXA1 ANXA2 ANXA4 ANXA5 AOAH AP1S2 AP1S3 AP3M2 AP5B1 APEX1 APLP2 APMAP APOBEC3A APOBR APOL6 APPL1 AQP3 AQP9 ARAP1 AREG ARGLU1 ARHGAP17 ARHGAP24 ARHGAP25 ARHGAP26 ARHGAP27 ARHGAP5 ARHGEF40 ARID1B ARID5A ARID5B ARL14EP ARL4A ARL4D ARL8B ARPC3 ARPC5 ARRB1 ARRB2 ARRDC2 ARRDC3 ASAH1 ASAP1 ASGR1 ASXL1 ATF3 ATF7IP ATF7IP2 ATG16L2 ATG3 ATG7 ATOSA ATOSB ATOX1 ATP11A ATP13A3 ATP1A1 ATP2A3 ATP2B4 ATP5MC2 ATP5PO ATP6AP1 ATP6AP2 ATP6V0D1 ATP6V1A ATP6V1B2 ATP6V1G1 ATRX ATXN7 AZI2 AZIN1 B2M B4GALT1 B4GALT5 BACE2 BACH2 BANK1 BAZ1A BAZ2B BBX BCAS2 BCAS4 BCL11A BCL11B BCL2 BCL2L11 BCL6 BCL7A BEST1 BHLHE40 BHLHE41 BID BIN1 BIN2 BIRC3 BLK BLNK BLOC1S2 BLVRA BLVRB BMAL1 BORCS5 BRI3 BST1 BST2 BTF3 BTG1 BTK BTN2A2 C11orf21 C11orf58 C16orf54 C19orf38 C1QBP C1orf162 C1orf21 C3AR1 C5AR1 CACUL1 CALM1 CALM3 CALML4 CAMK1 CAMK1D CAMK2D CAMK4 CAMKK2 CANX CAP1 CAPN2 CAPNS1 CAPZA2 CARD16 CARD19 CASP1 CAST CBL CBLB CBX5 CCDC141 CCDC191 CCDC32 CCDC50 CCDC88A CCDC88B CCL20 CCL3 CCL3L1 CCL4 CCL4L2 CCL5 CCND2 CCND3 CCNY CCPG1 CCR1 CCR6 CCR7 CCRL2 CCSER2 CCT3 CD14 CD163 CD180 CD19 CD1C CD2 CD22 CD226 CD24 CD247 CD27 CD28 CD300A CD300E CD300LF CD302 CD33 CD36 CD37 CD3D CD3E CD3G CD4 CD40 CD44 CD46 CD47 CD52 CD58 CD6 CD63 CD68 CD69 CD7 CD70 CD72 CD74 CD79A CD79B CD80 CD81 CD82 CD83 CD8A CD8B CD93 CD96 CDA CDC14A CDC16 CDC37 CDC40 CDC42 CDC42EP2 CDC42EP3 CDC50A CDCA7L CDK14 CDK6 CDKN1C CEBPA CEBPB CEBPD CEBPZ CELF2 CEMIP2 CENPM CERK CFAP97 CFD CFL1 CFLAR CFP CHCHD10 CHD3 CHD7 CHD9 CHIC2 CHP1 CHPT1 CHST11 CHST15 CIAO2A CIB1 CIITA CIMAP1B CIRBP CITED2 CKAP4 CKLF CKS2 CLEC12A CLEC2B CLEC4A CLEC4E CLEC7A CLIP4 CLMB CLN3 CLN8 CMIP CMPK2 CMTM3 CNFN CNIH4 CNR2 COBLL1 COL19A1 COL4A4 COL9A3 COMMD6 COP1 COX4I1 COX7C COXFA4L3 CPD CPEB2 CPNE5 CPPED1 CPQ CPVL CREB5 CREG1 CREM CRIP1 CRK CRTAP CSF1R CSF2RA CSF2RB CSF3R CSGALNACT1 CSGALNACT2 CSNK1G3 CSRNP1 CST3 CST7 CSTA CSTB CTBP2 CTNNA1 CTSA CTSB CTSC CTSD CTSH CTSL CTSW CTSZ CUX1 CX3CR1 CXCL16 CXCL2 CXCL3 CXCL8 CXCR2 CXCR4 CXCR5 CXXC5 CYB561A3 CYB5A CYB5D1 CYCS CYP1B1 CYP51A1 CYTH4 DAAM1 DAPK1 DAPP1 DAZAP2 DBNL DCK DDAH2 DDT DDX21 DDX24 DDX27 DDX60 DDX60L DENND10 DENND2D DENND3 DENND4A DENND5A DENND5B DGKZ DHRS7 DIAPH1 DISC1 DMXL1 DMXL2 DNAAF1 DNAJB1 DNAJB6 DNAJC10 DNAJC15 DNAJC3 DNAJC5 DNMT1 DOCK5 DOK2 DPYD DPYSL2 DRAM2 DSE DSTN DUS2 DUSP1 DUSP22 DUSP4 DUSP5 DUSP6 DYNLT1 DYRK2 DYSF E2F3 E2F5 EAF1 EAF2 EBF1 ECH1 ECHS1 ECI1 EEF1A1 EEF1B2 EEF1D EEF1G EEF2 EFHD2 EGR1 EHBP1L1 EHD1 EHMT1 EIF1 EIF1B EIF2AK2 EIF3A EIF3D EIF3F EIF3L EIF4A1 EIF4A3 EIF4E3 EIF4EBP2 ELF2 ELK3 ELK4 ELOB EMILIN2 EML4 ENC1 ENO1 EOLA1 EPB41L3 EPHB6 EREG ERN1 ERO1A ERP29 ESF1 ETS2 ETV3 EVI2A EZR F11R F5 FAM107B FAM110A FAM174C FAM3C FAM8A1 FAR1 FARP2 FAS FAU FBXL5 FBXW11 FBXW4 FCER1G FCER2 FCGR1A FCGR2A FCGR2B FCGR3A FCGR3B FCGRT FCHO2 FCHSD2 FCMR FCN1 FCRL1 FCRL2 FCRL3 FCRL5 FCRLA FDFT1 FERMT3 FES FFAR2 FGD2 FGD3 FGD4 FGFBP2 FGL2 FGR FHL3 FKBP11 FKBP15 FKBP1A FKBP5 FLNA FLOT1 FLT3LG FNBP4 FNDC3B FNIP2 FOLR3 FOS FOSL2 FOXO3 FOXP1 FPR1 FPR2 FRAT1 FRAT2 FRMD4B FRY FTH1 FTL FUT8 FXYD1 FYB1 FYN FYTTD1 G0S2 G3BP2 GAB2 GABARAP GABARAPL1 GABARAPL2 GADD45A GADD45B GANC GAPDH GAPT GAS7 GASK1B GATA3 GBP1 GBP2 GBP3 GBP4 GBP5 GCA GCH1 GEN1 GGA2 GIMAP1 GIMAP2 GIMAP4 GIMAP5 GIMAP6 GIMAP7 GIMAP8 GINM1 GK GLIPR1 GLIPR2 GLO1 GLRX GLT1D1 GLUL GMFG GNAI2 GNAQ GNAS GNB2 GNB5 GNG10 GNG11 GNG5 GNG7 GNLY GNS GOLGA7 GPBAR1 GPR155 GPR18 GPR183 GPR84 GPRIN3 GRAMD1A GRAP GRB2 GRINA GRK2 GRK3 GSTO1 GSTP1 GTF2E2 GTF3A GTPBP4 GUCD1 GZMA GZMB GZMH GZMM H1-10 H2AJ H3-3A H4C3 HACD4 HAVCR2 HCAR2 HCAR3 HCK HCST HDAC4 HDAC9 HDLBP HECA HELZ2 HERC2 HERC5 HERPUD1 HES1 HEXB HEXIM1 HINT1 HIP1R HIPK1 HIPK3 HK3 HLA-A HLA-B HLA-C HLA-DMA HLA-DMB HLA-DOA HLA-DOB HLA-DPA1 HLA-DPB1 HLA-DQA1 HLA-DQA2 HLA-DQB1 HLA-DRA HLA-DRB1 HLA-DRB5 HLA-E HM13 HMGN1 HMOX1 HNMT HNRNPA0 HNRNPDL HOPX HRH2 HSBP1 HSP90AB1 HSPA1A HSPA5 HSPA6 HSPE1 HVCN1 ICAM1 ICAM2 ICOS ID2 ID3 IDH2 IDI1 IER3 IER5L IFI16 IFI35 IFI44 IFI44L IFI6 IFIT1 IFIT2 IFIT3 IFIT5 IFITM1 IFITM2 IFITM3 IFT57 IGF2R IGFBP7 IGFLR1 IGSF6 IKZF3 IL10RA IL13RA1 IL17RA IL18 IL1A IL1B IL1RN IL32 IL4R IL6 IL6R IL6ST IL7 IL7R IMPDH1 INPP4A INPP4B IPCEF1 IQGAP1 IQGAP2 IRAG2 IRAK3 IRF1 IRF4 IRF8 IRS2 ISCU ISG15 ISG20 ITGA5 ITGAE ITGAL ITGAM ITGAX ITGB2 ITGB7 ITK ITM2A ITM2B ITM2C ITPR1 ITPRID2 ITPRIP ITSN2 IVNS1ABP JAK2 JAK3 JAML JARID2 JCHAIN JMJD1C JMJD6 JUNB JUND KBTBD8 KCNAB2 KCNE3 KCNJ2 KCNK6 KCNN4 KCTD12 KDM4B KHDRBS2 KIAA0040 KIAA0232 KIAA0319L KIAA0513 KIAA0930 KIDINS220 KIF13A KIF1B KIF20B KLF10 KLF2 KLF3 KLF4 KLHL14 KLK1 KLRB1 KLRD1 KLRG1 KLRK1 KPNA2 KRR1 KRT10 LACTB LAIR1 LAMP2 LAMTOR5 LAP3 LAT LATS2 LBH LCK LCP1 LCP2 LDHA LDLR LDLRAD4 LEF1 LEPROT LEPROTL1 LGALS1 LGALS2 LGALS3 LGALS9 LILRA1 LILRA2 LILRA5 LILRA6 LILRB2 LILRB3 LILRB4 LIMD2 LIME1 LIMK2 LIMS1 LITAF LMBRD1 LMNA LMO2 LPAR2 LPAR6 LPCAT2 LPIN2 LRP1 LRRC25 LRRFIP1 LSM7 LSM8 LST1 LTB LTBR LY6E LY86 LY9 LYAR LYST LYZ M6PR MACROH2A1 MAF MAFB MAFF MAL MALT1 MAML2 MAN1A1 MAP2K3 MAP3K11 MAP3K20 MAP3K3 MAP4K1 MAP7D1 MAP7D3 MAP9 MAPK1 MAPK14 MAPK6 MAPKAPK3 MARCKS MATK MBD2 MBD4 MBD6 MBNL1 MBOAT7 MBP MCL1 MCM5 MCMBP MCOLN1 MCOLN2 MCTP1 MDM2 MED10 MED15 MEF2A MEF2C MEFV MEGF9 METRNL METTL21A METTL8 METTL9 MFSD1 MGAT1 MGAT4A MGAT5 MGMT MGST1 MICAL2 MICAL3 MID1IP1 MIDEAS MIOS MIS18BP1 MKNK2 MLXIP MNDA MOSPD2 MPP1 MRPL40 MRPS21 MS4A1 MS4A4A MS4A6A MS4A7 MSL1 MSN MSRB1 MSRB2 MT-ATP6 MT-ATP8 MT-CO1 MT-CO2 MT-CO3 MT-CYB MT-ND3 MT-ND4 MT-ND4L MT2A MTF1 MTPN MTSS1 MVP MX2 MXD1 MYADM MYBL1 MYC MYCBP2 MYD88 MYH9 MYL12A MYL6 MYO1C MYO1E MYO1F MYO1G MYOF MZB1 N4BP1 NAAA NABP1 NACC2 NADK NAGA NAIP NAMPT NAPA NBDY NBEAL2 NBN NBPF19 NCBP2 NCF2 NCOA1 NCOA3 NCOA4 NCOR2 NCR3 NDFIP1 NDUFAF8 NEDD9 NFAM1 NFE2 NFE2L2 NFIA NFIC NFIL3 NFKBIA NFKBID NFKBIZ NGLY1 NGRN NHERF1 NHSL2 NIBAN1 NIBAN3 NINJ1 NIPA2 NIPAL2 NIPSNAP3B NKG7 NLRP1 NLRP3 NME2 NME4 NMI NOC3L NOD2 NOP53 NOP58 NOSIP NOTCH1 NPC2 NPL NPM1 NQO2 NR4A1 NR4A2 NR4A3 NRARP NRGN NRROS NSA2 NSMCE3 NT5C NT5DC1 NUCB2 NUCLEOLIN NUDT16 NUDT4 NUMB NUP210 NUP214 NUP58 NUP88 NXPH4 OAS2 OAS3 OASL OAZ2 ODC1 OFD1 OGFRL1 OLR1 ORAI2 OS9 OSBPL10 OSCAR OSER1 OSM OSTM1 OTULINL OXNAD1 P2RX1 P2RX4 P2RX5 P2RX7 P2RY10 P2RY13 PAG1 PAK1 PALM2AKAP2 PARP1 PARP14 PARP15 PARP8 PARP9 PATL1 PAWR PAX5 PAXX PCBP1 PCNX1 PCNX4 PCSK7 PDE3B PDE4B PDE4D PDE7A PDLIM1 PDLIM5 PDLIM7 PDXK PEBP1 PECAM1 PELI1 PELI2 PFKFB3 PFN1 PGAM1 PGD PGK1 PHACTR1 PHACTR2 PHB2 PHC2 PHF20 PHF6 PHKB PHLDA1 PHLDA2 PHTF2 PICALM PIK3IP1 PIK3R1 PIK3R5 PIKFYVE PILRA PIM1 PIM2 PIP4P2 PIP5K1B PITPNC1 PKIG PKN2 PLAAT4 PLAC8 PLAGL2 PLAUR PLBD1 PLCB1 PLCB2 PLD4 PLEC PLEK PLEKHA2 PLEKHB2 PLEKHG1 PLEKHO2 PLIN2 PLK3 PLSCR1 PLXDC2 PLXNB2 PLXND1 PMEPA1 PNISR PNN PNOC PNRC1 POLD4 POLR1H POU2AF1 POU2F2 PPCDC PPDPF PPHLN1 PPIA PPIF PPIG PPM1F PPM1K PPP1CB PPP1CC PPP1R12A PPP1R14A PPP1R16B PPP1R18 PPP2R5C PPP3CA PPP3CC PPP3R1 PPP4R3A PPT1 PRAM1 PRDM1 PRDM2 PRELID1 PREX1 PRF1 PRKACA PRKAG2 PRKCA PRKCB PRKCE PRKCH PRKD3 PRMT1 PRMT2 PRMT2IP PRMT9 PROK2 PRP4K PSAP PSMA6 PSME2 PSTPIP1 PSTPIP2 PTAFR PTBP3 PTGER2 PTGER4 PTGIR PTGS2 PTMA PTP4A2 PTPN1 PTPN22 PTPN4 PTPRC PTPRE PTRHD1 PTTG1IP PTX3 PURB PWP1 PXK PXN PYCARD PYGL QKI QPCT QRSL1 QSOX1 QSOX2 R3HDM4 RAB10 RAB18 RAB1A RAB27A RAB30 RAB31 RAB32 RAB3D RAB5IF RABEP1 RABEP2 RAC1 RACK1 RAF1 RALB RALGDS RALGPS2 RANBP2 RAP1A RAP1B RAP1GAP2 RAP2B RAPGEF2 RARA RASGEF1B RASGRP2 RASGRP3 RASGRP4 RASSF4 RB1 RBFA RBL2 RBM26 RBM38 RBM39 RBM47 RBMS1 RBMX RBP7 RBPJ RC3H1 RCAN3 RCBTB2 RCN2 RCOR1 RCSD1 REL RELL1 RESF1 RFLNB RGCC RGL4 RGS1 RGS10 RGS16 RGS18 RHBDD1 RHBDF2 RHOB RHOC RHOH RIC3 RIGI RIN2 RIPK2 RNASE2 RNASEH2B RNASEK RNASET2 RNF125 RNF13 RNF130 RNF141 RNF144B RNF149 RNF166 RNF19A RNF19B RNF213 RNF24 RNF41 RNMT RNPS1 RORA RP2 RPA2 RPA3 RPAIN RPL10 RPL10A RPL11 RPL12 RPL13 RPL13A RPL14 RPL15 RPL17 RPL18 RPL18A RPL19 RPL21 RPL22 RPL22L1 RPL23 RPL23A RPL24 RPL26 RPL27 RPL27A RPL28 RPL29 RPL3 RPL30 RPL31 RPL32 RPL34 RPL35 RPL35A RPL36 RPL36A RPL37 RPL37A RPL38 RPL39 RPL4 RPL41 RPL5 RPL6 RPL7A RPL8 RPL9 RPLP0 RPLP1 RPLP2 RPN1 RPRD2 RPS10 RPS11 RPS12 RPS13 RPS14 RPS15 RPS15A RPS16 RPS18 RPS19 RPS2 RPS20 RPS21 RPS23 RPS24 RPS25 RPS26 RPS27 RPS27A RPS28 RPS29 RPS3 RPS3A RPS4X RPS5 RPS6 RPS6KA3 RPS7 RPS8 RPS9 RPSA RRAS RRAS2 RRBP1 RRP12 RSAD2 RSL24D1 RSRC2 RTN3 RTN4 RUBCN RUBCNL RUNX1 RXRA RYBP S100A10 S100A11 S100A12 S100A4 S100A6 S100A8 S100A9 SAMD3 SAMD9 SAMHD1 SARAF SAT1 SATB1 SAV1 SBDS SBF2 SBNO2 SC5D SCARB2 SCIMP SCO2 SCRN1 SDCBP SEC22B SEC61B SEC62 SECTM1 SEL1L3 SELENOH SELENOK SELL SELPLG SEMA4A SEMA4B SEMA4D SEMA7A SEPTIN6 SEPTIN7 SEPTIN9 SERF2 SERINC5 SERP1 SERPINA1 SERPINB1 SERPINB9 SESN3 SET SETBP1 SF1 SGK1 SGK3 SGPP1 SGTB SH2D1A SH3BGRL3 SH3BP2 SH3BP5 SH3GLB1 SHFL SHISA5 SHKBP1 SHMT2 SHTN1 SIDT1 SIGLEC1 SIGLEC6 SINHCAF SIPA1L3 SIRPA SIRPB1 SIT1 SKAP1 SLA SLAMF6 SLC11A1 SLC12A7 SLC15A3 SLC16A3 SLC16A6 SLC20A1 SLC24A4 SLC25A37 SLC25A5 SLC27A3 SLC2A1 SLC2A6 SLC31A2 SLC38A1 SLC39A10 SLC39A3 SLC43A2 SLC43A3 SLC50A1 SLC6A6 SLC7A7 SLC8A1 SLC9A7 SLCO3A1 SLFN5 SMAD7 SMARCB1 SMC6 SMCHD1 SMCO4 SMDT1 SMIM14 SNAI1 SNN SNRK SNRPD1 SNRPD2 SNRPG SNRPN SNU13 SNX2 SNX27 SNX29 SNX3 SOD2 SORL1 SORT1 SOX5 SP1 SP140 SPAG9 SPATA13 SPATS2L SPCS2 SPCS3 SPECC1 SPI1 SPIB SPN SPTBN1 SPTLC2 SPTY2D1 SQLE SQOR SRGN SRSF7 SS18L2 SSBP3 SSH2 SSPN ST3GAL5 ST6GAL1 STAB1 STAP1 STAT1 STAT2 STAT3 STAT4 STAT5A STAT5B STEAP4 STING1 STK10 STK38 STK40 STOM STRAP STRBP STT3B STX11 STX3 STX7 STXBP2 STXBP3 SULF2 SULT1A1 SUN1 SUN2 SUSD6 SVIL SWAP70 SYK SYNE1 SYNGR2 SYPL1 SYTL3 SYVN1 TAF1D TAMALIN TAOK1 TBC1D10C TBC1D22A TBC1D2B TBC1D5 TBC1D9 TBCA TBL1X TBXAS1 TC2N TCEA1 TCF3 TCF4 TCF7 TCF7L2 TCIRG1 TCP11L2 TENT5A TENT5C TET2 TET3 TFE3 TFEB TFRC TGFB1 TGFBI TGIF1 TGIF2 THEMIS THEMIS2 TIAM1 TIMP1 TIMP2 TJP2 TKT TLE1 TLE4 TLK1 TLN1 TLR10 TLR2 TLR4 TLR8 TMBIM6 TMEM123 TMEM127 TMEM134 TMEM154 TMEM156 TMEM170B TMEM176B TMEM243 TMEM273 TMEM33 TMEM50A TMEM71 TMEM91 TMSB10 TMSB4X TMUB1 TNF TNFAIP2 TNFAIP3 TNFAIP6 TNFRSF13B TNFRSF13C TNFRSF1A TNFRSF1B TNFSF10 TNFSF13 TNFSF13B TNFSF14 TNFSF9 TNIK TNRC18 TOB1 TOM1 TOMM20 TOMM6 TOMM7 TOR3A TPD52 TPMT TPP1 TPP2 TPST2 TRA2A TRABD2A TRAF1 TRAF4 TRAF5 TRAK1 TRAPPC2B TRAT1 TREM1 TRIB1 TRIM14 TRIM25 TRIM8 TRIR TRMT112 TSC22D2 TSPAN14 TSPAN3 TSPAN32 TSPAN33 TSPO TSTD1 TTC3 TTC39C TTN TTYH3 TUBA1A TUBB6 TULP4 TUT4 TXK TXNDC17 TXNIP TYMP TYROBP U2AF1L4 UBA52 UBAP1 UBB UBC UBE2D1 UBE2D3 UBE2I UBE2L6 UBE2R2 UBE2S UBL3 UBXN1 UBXN11 UCP2 UGCG UGP2 UPF2 UPF3A UPP1 UQCRH USP10 USP15 USP28 USP32 USP33 USP36 USP4 USP6NL UTRN UVRAG UXT VAMP3 VAMP5 VAMP8 VASP VAV1 VAV2 VCAN VCL VCPIP1 VEGFA VEGFB VEZF1 VIM VMP1 VNN2 VOPP1 VPREB3 VPS13C VPS37B VSIR WARS1 WAS WASF2 WDFY3 WDFY4 WDR1 WEE1 XAF1 XBP1 XRN2 YPEL5 YTHDF3 ZAP70 ZBED11 ZBP1 ZBTB10 ZBTB20 ZBTB24 ZBTB32 ZBTB44 ZC3H12D ZCCHC2 ZCCHC7 ZDHHC18 ZDHHC20 ZDHHC21 ZDHHC23 ZEB2 ZFAND3 ZFAND5 ZFHX3 ZFP36 ZFP36L2 ZMIZ1 ZNF10 ZNF141 ZNF217 ZNF267 ZNF276 ZNF281 ZNF296 ZNF331 ZNF385A ZNF431 ZNF439 ZNF467 ZNF506 ZNF516 ZNF644 ZNF791 ZNF860 ZNF891 ZNFX1 ZSWIM6 ZYX
Column: pnas.2221007120.sd02.xlsx-Non_switched_memory_B_cells-gene
Caption: Dataset S02 (XLSX)  Click here for additional data file

Paper: PMC10293805 (part 10 of 24)
